Paper: PMC10938920
Source: Rummagene, which extracts columns of genes from supplementary tables. Genes are given as human symbols even where the study used another organism, and not in the table's order.

Column: nn4c00699_si_001.pdf-1-Antibody
Genes (17): CCL1, IL9, GPX4, IL6, NOX1, MT-CO2, TFRC, CD63, TSG101, CCL3, MAP1LC3A, CD9, TIMP1, TIMP2, CD81, CX3CL1, PECAM1
